Source: Rummagene, which extracts columns of genes from supplementary tables. Genes are given as human symbols even where the study used another organism, and not in the table's order.

Genes (5): C6orf47, CLIC1, GPANK1, MSH5, WHR1
Column: 1471-2407-10-454.nxml--GBM_sample
Caption: group of genes commonly up (19 genes) and down-regulated (22 genes) in all samples (CD1**3**)  Common down-regulated genes in CD133+ vs.CD133- GBM cellsHNRPA3ATP13A5IQWD1TUBA1ADPYSL2RAB13MATR3DSTNLDHBUBCCFL1LOC729548GAPDHLOC388076RPS19TUT1RPSAP15LOC390860DDX17RPL13AGNB2L1LOC390861

Genes (17): ATP13A5, CFL1, DCAF6, DDX17, DPYSL2, DSTN, GAPDH, HNRNPA3, LDHB, MATR3, RAB13, RACK1, RPL13A, RPS19, TUBA1A, TUT1, UBC
Column: 1471-2407-10-454.nxml--Gene_symbol

Genes (7): CFL1, GAPDH, LRRFIP1, PGF, PLK1, TGFB1, TMEFF2
Column: 1471-2407-10-454-S2.XLS-Sheet1-Gene_target
Caption: using standard protocol with specific primers for each of the transcripts examined [Additional file **2**]  Additional file 2qPCR Primer Sets. Set of primers carefully designed to test mRNA expression in CD133+ and CD133- cells by SYBR Green real-time PCR  Click here for file

Paper: PMC2939550
